Source: Rummagene, which extracts columns of genes from supplementary tables. Genes are given as human symbols even where the study used another organism, and not in the table's order.

Genes (902): ABCA8, ABCB1, ABLIM3, ABR, ACKR3, ACOT4, ACOX2, ACTG2, ADAM11, ADAM19, ADAMTS16, ADAMTS2, ADAMTSL3, ADGRD2, ADGRG3, ADGRV1, ADM2, ADORA1, ADRB2, AFAP1L2, AGMO, AIFM1, ALDH1A3, ALDH3A1, ALDOC, AMBP, AMIGO1, AMOT, AMTN, ANAPC13, ANGPTL4, ANKRD1, ANKRD22, ANXA10, AOPEP, AR, ARHGAP20, ARHGAP23, ARHGEF16, ARHGEF5, ARSI, ARX, ASB4, ASGR1, ASNS, ATOH8, ATP1A3, ATP6AP1, ATP8B4, B3GNT3, B3GNT7, B3GNT9, BAHCC1, BAIAP2L2, BAMBI, BARX1, BCAM, BCHE, BCL11A, BCO2, BDKRB1, BIK, BIRC7, BLMH, BMF, BMP5, BSN, BST2, BTBD19, BTNL9, C11orf24, C1orf226, C1orf53, C4BPA, C4BPB, C6orf132, CA8, CACNA1B, CACNA1D, CACNA1G, CACNA1H, CACNA1I, CACNA2D3, CACNG7, CALHM2, CAMKK2, CANT1, CARD11, CARMIL3, CATIP, CBR3, CCDC137, CCDC180, CCDC183, CCDC80, CCDC9, CCL2, CCL20, CCL26, CCN1, CCN3, CCN5, CCND3, CCR7, CD1D, CD40, CD46, CD55, CDH11, CDH17, CDH19, CDH4, CDH6, CDK14, CDK18, CDX2, CEMP1, CETN2, CFAP221, CFD, CFI, CGB1, CGB2, CGB5, CGB8, CGNL1, CHAC1, CHGA, CHPF, CHST1, CHST13, CHST6, CIDEC, CIMAP1B, CLCNKB, CLDN3, CLDN4, CLDN9, CLEC11A, CLEC4E, CLIC3, CLMP, CMC4, CNKSR2, CNNM1, CNTNAP3B, COBLL1, COL15A1, COL1A1, COL21A1, COL22A1, COL27A1, COL3A1, COL5A1, COL8A1, CORO2B, CPA4, CPAMD8, CPS1, CRABP1, CRABP2, CRACR2A, CRB1, CRIP1, CRISPLD1, CRLF1, CRMP1, CRTAC1, CRTC1, CRYAB, CSF1, CST1, CTH, CTSF, CX3CL1, CXCL6, CXXC5, CYBRD1, CYP27C1, CYP2E1, CYP4F11, CYRIA, CYTH1, DAB2IP, DACT1, DACT2, DAW1, DDAH1, DDN, DDO, DEFB1, DENND2A, DENND2B, DERL3, DHRS9, DIRAS3, DLC1, DLG2, DLL4, DLX1, DMD, DMRTA2, DNAJB5, DNAJC12, DNAJC15, DNER, DNM1, DNM3, DOCK2, DOK4, DSCAML1, DUSP15, DUSP16, DYSF, EBF4, ECEL1, ECM1, EDARADD, EDIL3, EDN1, EDN2, EEIG1, EEPD1, EFNB3, EGR1, EID3, ELFN1, ELOVL3, EMB, EMD, EN1, ENTPD2, ENTREP2, EOLA2, EPHB2, EPS8L3, ERLN, ESAM, EVA1B, EVC2, EVPL, EVPLL, EXD3, EXOC3L2, EXOC3L4, EYA2, F2, F2R, F2RL1, F8, FAAH2, FAM131B, FAM167A, FAM43A, FAXDC2, FBLN7, FBN1, FES, FEZ1, FGA, FGB, FGF19, FGF22, FGG, FHL3, FLNA, FLNC, FLOT1, FLT4, FN3K, FNDC11, FOLR3, FOSB, FOXC1, FOXE1, FOXL1, FOXL2, FOXL2NB, FOXS1, FPR1, FPR2, FRMD4A, FRMPD3, FSTL4, FUT1, FXYD2, FXYD6, G0S2, G6PD, GABARAPL1, GABRA5, GABRQ, GAD1, GAL3ST1, GALNT16, GALNT6, GALNTL6, GASK1B, GATA3, GATA5, GBGT1, GCGR, GCNT1, GDF6, GDI1, GFRA1, GFRA2, GIMAP2, GIPC3, GJB1, GJB3, GKN2, GLP2R, GLRX, GNG7, GOLGA7B, GPC3, GPC4, GPR15, GPR162, GPR37, GREB1L, GREM1, GREM2, GRIK2, GRIN2B, GRIN2D, GSC, GSTA1, HAND2, HBE1, HDHD3, HEATR5A, HHIP, HHIPL2, HLA-DMA, HLA-DMB, HLA-DPA1, HMGA2, HMGB3, HMSD, HNF1A, HNF4A, HOXB3, HOXB6, HOXD10, HOXD9, HPGD, HPS5, HRH1, HS3ST1, HS3ST3B1, HSPA2, HSPB3, HTATSF1, HTRA3, HYAL1, ICAM1, ID4, IDI1, IDS, IFI27, IFI44L, IFITM1, IFITM3, IFNAR2-IL10RB, IFNLR1, IGF2, IGF2BP2, IGFBP1, IGFBP4, IGFBPL1, IGFL1, IGFL2, IGFL3, IGFN1, IGSF1, IGSF9, IL15RA, IL23A, IL32, IL33, IL3RA, IL6, IL7R, INA, INHBA, INHBB, INKA2, INO80B, INSL4, INSYN2A, IQGAP2, ISYNA1, ITGA10, ITGA11, ITGA2B, ITGAX, ITIH5, JAM3, JCAD, JCHAIN, JPH2, KANK4, KAZALD1, KCNE4, KCNG2, KCNJ12, KCNJ16, KCNJ8, KCNK3, KDELR3, KIF12, KIF7, KIRREL2, KIRREL3, KISS1R, KLHDC7A, KLHL4, KRT18, KRT32, KRT6A, KRT85, L3MBTL4, LAD1, LAMP3, LANCL1, LARGE1, LAYN, LBH, LBHD2, LBP, LCN2, LCP1, LDLRAD4, LDOC1, LFNG, LGI3, LHFPL4, LHX1, LHX8, LHX9, LIMD2, LIN7A, LMCD1, LMTK1, LMTK3, LOC102723996, LOXL4, LPAR5, LPCAT1, LRMDA, LRP4, LRRN2, LSP1, LSR, LXN, LY75, LYNX1, LYPD3, LYPD6B, MAFK, MAMLD1, MAN1A1, MAOB, MAP6, MAPK4, MARCOL, MAT1A, MCAM, MCF2L, MCTP2, MCUR1, MDK, MEGF6, MFAP5, MGAM, MGAT3, MMP11, MMP17, MMP2, MMP28, MNMIP1, MOCS1, MOSPD1, MPP1, MPP2, MRAP2, MRAS, MROH2A, MSI1, MSMO1, MT1A, MT1F, MT1X, MT3, MUC16, MUC5AC, MUC5B, MYCN, MYD88, MYEOV, MYH10, MYL3, MYL7, MYL9, MYO15B, MYO18B, MYO1D, MYO7B, MYOM3, MYPN, MYRF, NACAD, NACC2, NALF1, NANOS1, NAV2, NCALD, NCF2, NCKAP5, NCMAP, NDN, NDRG4, NECTIN4, NEFL, NEGR1, NEK6, NEO1, NES, NEURL2, NFATC4, NID1, NIPAL4, NKAIN4, NNMT, NOL7, NOS1, NOS1AP, NOTCH1, NOTUM, NPHS1, NPNT, NPPB, NPTX1, NR2E3, NR4A1, NR4A2, NRCAM, NRG4, NRXN3, NT5E, NTS, NUAK1, NYNRIN, OAS1, OCA2, OLFM1, OLFML2B, OLFML3, OSBPL10, P2RX6, P2RY2, P2RY6, PABIR2, PABPC4L, PADI1, PADI3, PAG1, PALD1, PALMD, PAPLN, PARP10, PAX6, PCDH10, PCDHAC2, PCDHGA6, PCDHGC3, PCSK1, PDCD1LG2, PDE3A, PDE4DIP, PDE7B, PDGFB, PDK4, PEAR1, PF4, PFKFB3, PHF24, PHGDH, PHLDB1, PHOSPHO1, PI3, PIGR, PIK3C2B, PINLYP, PISD, PLA2G4A, PLCH2, PLEK2, PLEKHA6, PLEKHG4B, PLIN2, PLPP3, PLPP4, PLSCR1, PLXNA3, PLXNB3, PMEPA1, PNMA2, PNMA3, PODXL, PPP1R13L, PPP1R15B, PPP1R16B, PPP1R3G, PPP2R2B, PRDM16, PRDM6, PROC, PRR15, PRRT1B, PRRX2, PSAT1, PSTPIP2, PTGDS, PTGER2, PTGES3L, PTGS2, PTH1R, PTK6, PTK7, PTP4A1, PTPRH, PXDC1, PXDN, QPRT, R3HDML, RAB20, RAB27B, RAB31, RAB37, RAB3A, RAB42, RAB7B, RAC3, RAET1G, RANBP9, RAP1GAP, RAP2C, RARA, RASGRF1, RASL10B, RASL11A, RASSF9, RBP1, RBP7, RCN3, REPS2, RERG, RGS11, RGS16, RGS2, RGS3, RGS9, RHBDL3, RHOB, RHOBTB2, RHOV, RIMKLA, RND1, RNF128, RNF157, RNF212, ROBO1, RORC, RPGRIP1L, RPL17-C18orf32, RPRML, RPS4Y1, RRAD, RTL8A, RTL8C, RTN4RL2, RYR1, S100A9, SACK1A, SALL2, SAMD14, SC5D, SCARA5, SCN5A, SDC2, SDK1, SDR42E1, SDS, SEC16B, SEMA3B, SEMA3E, SERPINA1, SERPINA6, SERPINE2, SERPINF2, SERPINI1, SESN3, SFRP5, SFTPD, SGCA, SGK1, SGPP2, SH3GL3, SH3PXD2A, SHD, SHH, SHOX2, SIRT5, SIX3, SLAMF7, SLC16A3, SLC17A3, SLC18A2, SLC1A1, SLC25A14, SLC26A9, SLC27A2, SLC2A3, SLC46A3, SLC51B, SLC5A10, SLC6A15, SLC6A9, SLC7A10, SLC7A5, SLC7A7, SLCO2B1, SLFN11, SLFN13, SLN, SMIM10L2A, SMIM29, SNAP25, SNTB1, SNU13, SOCS5, SORCS2, SOX2, SOX7, SOX8, SP5, SP8, SP9, SPARC, SPDEF, SPINK13, SPINK6, SPINT1, SPNS2, SPOCD1, SPOCK1, SPOCK2, SPON2, SPP1, SPTSSA, SPX, SRC, SRGN, SRPX, SRPX2, SSTR1, ST14, ST6GAL1, ST6GAL2, STAC2, STAT5A, STEAP1, STON1, SULT1A1, SULT1C2, SULT2B1, SURF2, SUSD2, SUSD3, SVOPL, SYN1, SYNDIG1, SYPL2, SYT11, SYT12, SYT13, TAF13, TBX1, TBXAS1, TCEAL3, TCEAL8, TCF21, TCF7, TENM3, TENT5B, TESC, TEX19, TFCP2L1, TGFBR3L, THBD, THEMIS2, THSD4, THY1, TINAGL1, TINCR, TIPE3, TLX2, TM4SF20, TM4SF4, TMC4, TMC5, TMED7-TICAM2, TMEM106A, TMEM145, TMEM158, TMEM37, TMEM45A, TMEM98, TMPRSS3, TNFAIP6, TNFRSF10C, TNK1, TNNC1, TNNT1, TNS1, TPSG1, TRABD2B, TRIB2, TRPC3, TRPM2, TRPS1, TSHZ3, TSPAN10, TSPAN13, TSPAN15, TSPAN18, TSPAN8, TTC39A, TTLL11, TUBAL3, TYMP, UAP1L1, UBE2QL1, UBL4A, UBXN10, UGCG, UGT1A1, UGT1A4, UGT1A7, UGT2B7, UGT8, ULBP2, UNC13A, UPK1B, URB1, URM1, USH1C, USP43, VANGL2, VASN, VBP1, VCY, VCY1B, VGF, VIPR1, VMA21, VNN1, VNN2, VTN, VWA5A, VWA7, WASF3, WDR31, WDR86, WNT5B, XYLT1, YPEL2, YWHAH, ZBED2, ZDHHC22, ZFP30, ZFP57, ZFP82, ZFP92, ZNF169, ZNF213, ZNF232, ZNF275, ZNF28, ZNF350, ZNF468, ZNF503, ZNF568, ZNF585A, ZNF672, ZNF761, ZNF836, ZNF853, ZSCAN18
Column: 12864_2024_10854_MOESM4_ESM.xlsx-RA549_vs_A549_gene_DE_signi-Gene_id

Paper: PMC11448304
